Source: Rummagene, which extracts columns of genes from supplementary tables. Genes are given as human symbols even where the study used another organism, and not in the table's order.

Genes (40): ABL1, ACVR1, AIFM1, AKT1, AKT2, APAF1, AURKA, BRD4, BUB1, CDK2, CDK7, CLK2, CSNK1D, FYN, IKBKB, IRAK4, JAK3, KRAS, MAP2K4, MAP3K5, MAPK8, NEK7, NOS1, NOS2, NTRK1, PARP2, PARP3, PIM1, PLK2, PLK3, PRKCQ, PRP4K, STK25, SYK, TNK2, TNKS, TOP2A, TP53I3, VRK1, WEE1
Column: molecules-24-01445.nxml--Symbol
Caption: Table S2. The top 40 target proteins were selected based on their docking score (**Table 1**)  The docking score of top 40 target proteins based on reverse dockingCSNK1DPLK3TNKSAKT1MAP3K5KRASPARP2FYNIKBKBTNK2ACVR1PARP3AIFM1CDK7APAF1TOP2ANEK7NOS2BUB1JAK3CDK2ABL1PLK2NOS1SYKAKT2PRKCQMAP2K4MAPK8CLK2PRPF4BWEE1TP53I3IRAK4VRK1NTRK1AURKABRD4STK25PIM1

Paper: PMC6480119
